Paper: PMC9517644
Gene lists read by software from the paper's tables and supplementary files (Rummagene). Names were converted to human gene symbols, whatever the organism studied; row order is not kept.

Column: ijerph-19-11208.nxml--Nearest_Gene_Name
Caption: (topoisomerase 2A, a major topoisomerase which cuts and unwinds DNA for replication and transcription) (**Table 16**)  Selected EWAS Hits on Cell Cycle Control of Chromosomal Replication Pathways; Data from Schrott [47]ENSG00000170312ENSG00000076003ENSG00000132646ENSG00000101868ENSG00000131747
Genes (6): ORC2 MCM6 TOP2A CDK1 POLA1 PCNA

Column: ijerph-19-11208.nxml--Nearest_Gene_Number
Genes (13): KIFC3 NUMA1 CEP152 KIFAP3 CEP55 KIF13B KIF14 DCTN4 DYNC1H1 KIF2A KIF27 KIF26B KIFC2

Column: ijerph-19-11208.nxml--Nearest_Gene
Genes (5): MCM6 PCNA TOP2A CDK1 POLA1
